Source: Rummagene, which extracts columns of genes from supplementary tables. Genes are given as human symbols even where the study used another organism, and not in the table's order.

Genes (5): DNAL1 MC3R PSMA2 MC5R MAP1LC3A
Column: fphys-14-1118341.nxml--Sample
Caption: in the MC vs. HC groups. Some representative differentially expressed genes are shown in **Table 5**  Partial signal transduction differential genesBMP4SIAH1MAPK1_3XPO1ndk, NMEADIPORRAPTORSCDMDM2BRCA1EXMOB1PIK3C2ABL1MCUPPP1R12AKCNMA1ARF1CICYWHAERPS6ACTB_G1CAMK2SLC25

Genes (15): KCNMA1 MCU ABL1 YWHAE MDM2 SCD BMP4 ARF1 CIC BRCA1 SIAH1 CAMK2B PPP1R12A RPS6 XPO1
Column: fphys-14-1118341.nxml--Gene_name

Paper: PMC10014708
